Paper: PMC5171841 (part 2 of 2)
Source: Rummagene, which extracts columns of genes from supplementary tables. Genes are given as human symbols even where the study used another organism, and not in the table's order.

Column: ncomms13666-s3.xlsx-metabolically_regulated_peaks-Unnamed_56
Caption: Supplementary Data 2Complete list of all metabolically regulated genomic regions in each cancer type
Genes (1870): DYNC1H1, RPTOR, MAPRE2, NCOR2, LIPC, PCDHGA12, IGSF9B, AATF, CCN1, HRCT1, FBXO31, TMC2, DEDD2, NRN1, TXNRD2, HENMT1, EN2, CYP26C1, STX6, CHMP6, EBF3, AP3B2, RBM19, LEP, CHST12, NOVA1, STRN4, KCNH2, OLFM1, ZC3H12D, SH3BP4, REM2, GJB6, PITRM1, LLGL2, CRTAC1, VRK1, TAGLN, MKI67, H1-10, C1QL1, CTTN, ARHGEF16, HTRA3, COL8A2, TSPYL6, LRFN3, TAFA5, LASP1, CCND2, NINJ2, TIMM22, C10orf90, SLC47A2, PCDHGA6, TBL2, NCK2, CACNA2D3, SKI, RIPK1, TGFB1, ANGPT4, DUSP5, SLC6A12, H4C9, GRIK5, GFRA3, CECR2, NNAT, CHIA, PDGFRA, SLC25A4, NEUROG1, CPXM1, DNAJB6, SYNGR1, BRD9, CRACR2A, TMEM263, JCAD, HTR6, MYF5, TRIM45, HOXC4, TAGAP, KCNN3, ANGPT2, UBAC1, RNF34, ANKRD44, KNOP1, ZBTB16, ZNF263, MESD, CEP170, ANKMY1, MUC8, SRCIN1, PROZ, CARHSP1, PDE4A, RRP1, SLC2A3, GRIN2D, HSPB1, SULT1C4, C1QB, WNK4, C14orf180, RBFOX3, POM121C, EYA1, THAP12, ZFAND3, TSPAN9, CD40, IGDCC3, IRX3, AGAP1, ARID5B, PHETA2, MICAL3, SLC16A8, BRD1, PDK2, NKX1-1, FERD3L, PAX6, PCDHA9, CHL1, SRGAP3, DSTN, GNPTG, CCDC88C, LRRC26, NACC2, SSH3, DLEC1, GRM4, PAMR1, DNMT3A, GNG4, FKBP4, NENF, IRF5, GSC, ZMYND10, KIF5C, OLIG2, PCP4, CCDC92, SIAH1, PPFIA3, ZNF503, TRAPPC11, GNG13, LIFR, ARRB1, RASAL2, SH2B3, CTBP2, GRAMD1B, SHISA7, AMH, SALL3, PSMD1, PCDHB4, SERPINB9, MCAM, FBXL14, DMRTB1, SAC3D1, MYORG, MZT2A, TACC2, ST6GALNAC5, ACTG1, BUB3, TSHZ3, GLOD4, PARVB, NAA20, TBR1, BHLHE22, CPLX1, PCDHA10, BAMBI, OPA3, SOBP, HIC1, GBX1, CPEB1, KRT78, RREB1, FOXK1, SELENON, PCDHGA2, ZCCHC14, TCAP, NR2E1, TEX29, NWD1, ANKRD11, CRADD, HEY2, CHRNE, ADAMTS17, UXS1, SORBS1, EPHA8, ANKRD2, PARP15, PRKAG2, NTMT2, POU3F2, STARD13, HGFAC, PPP1R36, PSG3, SHMT2, CLUH, ABR, MAP7D1, ENAH, SOST, STING1, OAS2, JUN, ZNF703, RAB40B, CES4A, TBC1D14, CSRP1, KCNB1, PDE2A, UTP6, TBPL2, TBX2, SEMA3E, DUSP4, ZNF750, CDKL4, ERLN, AKR7A3, MYT1, C19orf12, FES, NPIPB11, RTN4RL2, NEK6, NRP2, TALDO1, FGF1, IRF2BP2, GSG1L, DCT, CORO1C, CHRNA4, CPEB4, ADIRF, DCTPP1, PIP5K1C, MT1E, LXN, FAM180B, PKDCC, TGIF2, CASZ1, RFPL4B, TMPRSS6, OTX1, EXOC2, GLRX, SETD6, IBTK, TOR4A, ALDH4A1, SYT7, ACOT12, ITGB1BP1, BRINP2, OR1D5, DRC1, RAP1GAP2, BNIP3, NUDT18, KDM4B, SOX8, MAPK10, HIF1A, LRFN1, AJAP1, TFAP2B, B3GNT5, C1QTNF12, PGLS, FNDC7, MPPED1, KIF26B, RPL35A, PRODH, C1QTNF9, STOX2, NR4A1, CPZ, LIMS2, BCAT2, ELN, BANK1, FOXP4, BTRC, DLL1, ITPKA, FBLN2, PDIA6, ME1, RFC3, CACNB2, MYH14, APOBEC3G, HFE, FOXO6, TAF4, TMEM132E, SPRED3, FKBP9, NDST1, MIMS1, TMC6, SAXO6, PCDHGB3, NDEL1, GRK2, CAMKK2, GFRA2, ZBTB35, ADAM32, BOLA3, ZNF100, BBX, MGLL, TGFB2, RD3, NUCLEOLIN, SLC39A13, HDAC7, AMOTL2, RHCG, VIPR2, FOXD3, CACNG6, RAB7A, LETM1, FLRT1, TMPRSS5, SIX2, TUBA3D, GALR3, POU3F3, NMUR1, BACE2, EPHX3, AGTRAP, PCDHGB2, TEX22, EID3, CACNA1H, TMEM106A, PLXDC1, MSRA, DLGAP4, SLC34A2, MN1, NSMCE3, MINPP1, ANXA9, CYLD, ADGRB1, HSD17B1, MYO7A, OCM2, UNC13C, NOL3, JAK1, NTN1, SFRP2, SLC16A3, ARHGEF4, AEN, SMYD2, PDGFRB, TSHR, PCDHGA8, INO80D, DCLK1, COLEC11, MAMDC2, RPN1, ERBB2, BFSP2, ARAP3, HYAL1, TENT4A, FAAP20, SLC46A3, NMNAT3, ING1, TNFRSF11A, AHDC1, SMOC2, MEIS2, SOX4, SORL1, A1BG, ADCY3, PCDHB16, PON1, ADCY8, MYADM, ALOX5, OGDHL, DCAF15, GIPC2, C1orf162, KNCN, IRAK1BP1, SCARF2, BHLHE40, MAP1B, GLP2R, CHRNB1, SLIT1, XYLT1, TWIST2, TRIO, GET4, VEPH1, MMP17, COLGALT1, MAST1, IMPA1, SOX2, TNFRSF18, RNF225, HEBP2, RASL10B, LRRFIP1, FOXG1, ZNF608, VAT1, LGR6, SKOR1, ECI2, PRDM1, LRRC4, POLR1H, MED13L, CALHM3, ARHGAP24, TM2D1, B3GNT4, GPR52, AIFM2, TCN2, ITGAE, RPA1, FOXO1, CTSV, DUSP29, PCDHGA10, LYPD5, PAX2, RAD51AP1, ARL4D, NSG1, TP73, BHMT2, PLEKHO2, CAMK2B, PPP2R2D, RELT, DNAJC7, A2M, FGF17, ZNF777, MEGF10, NECTIN4, NUDT16, CRYGD, HHATL, IFITM10, BMP4, SALL1, GRWD1, SP4, FAXDC2, VENTX, INF2, SERTAD2, HTRA4, POU6F2, NR4A3, TNFRSF6B, ATP10A, ZIC1, UACA, SAFB2, NSD1, VASP, ARL9, FAM53A, ZNF423, PNOC, PRDM8, PTGR3, ARHGAP23, ACSF3, ZNF274, PSD2, SUSD2, FAM20C, LMX1A, IRX4, MEAK7, FAM194C, AMZ1, SHANK2, ADISSP, ATP5MJ, DRD4, PLEKHB1, KRTAP5-9, TOB1, DEF6, SKA2, PLK5, FXYD6, MYBBP1A, SLN, MICALL2, PLK2, ZBED3, FAM124B, CPA2, GLYATL1, STMN4, RBPJL, KCNF1, TCL1A, GATA4, TRH, CBX8, SFMBT2, GCM2, JAKMIP1, IGFBP7, VKORC1L1, MRFAP1, DAOA, ICAM2, FYN, SLC51A, SATB2, CNTNAP1, ZFP36, PARP11, PICK1, PCDHB8, ADA2, RXRA, LRRN3, KLF13, TACSTD2, CPQ, CHD5, SSH1, NPTX2, TAFA1, ASPA, HIP1R, UBE2H, PHF19, GBX2, MKRN3, DPM2, CHST8, ZDHHC14, EHD1, TRAPPC12, DAB2IP, BCL11B, PAPOLB, LDLRAD2, PON3, TRIOBP, PARP1, SCARB1, RAPGEFL1, CIDEC, RASA3, SLC13A3, TTLL10, CRB1, NCAN, CUL7, DAPL1, DGKZ, BST2, SLITRK5, RNF130, RRAS2, DDO, TTC32, KLHL21, MEF2C, TMEM33, ST18, NUMBL, SNX31, TGIF1, TRPM1, VAX2, MAB21L1, MEIS3, ATP5MC2, CCDC90B, BCAN, CEBPD, AMFR, ETV5, ECHDC3, CDK5R1, UCN, KCNJ12, PCDHGB6, SIX1, GJB2, PCDHA12, CHSY1, CRYGS, MATK, ACOT7, HSPA12A, LINGO1, CYBC1, AMDHD1, EML2, CHGA, TRAPPC9, KRT7, MDGA1, QKI, FAM13A, RPS27A, CNTN4, GGT7, TBCA, INPP5A, SOX6, HDAC4, HAS1, POR, MDFI, RFX8, SLC15A3, BHLHA9, BCL11A, KCNK7, ZNF80, CX3CL1, ZNF697, LRMDA, SLX4, PTK2B, USP22, CCNL1, TMEM190, TSNARE1, GRIN1, SFSWAP, AXIN1, OPRD1, H4C4, RCOR2, DUSP1, CAPN10, EIF4E3, NPPC, HES1, SCHIP1, GALNT9, RBM17, PDLIM4, LAMP5, MRTFB, FSCN2, ZFHX3, FGF3, NXN, NAGPA, EVA1B, DUSP8, ABHD17A, CALM1, SLC30A9, CDC50B, PRKCZ, WHRN, GIMAP8, PEX10, ABCG1, KCNS1, GABRD, DOCK1, CTSB, TBC1D26, UNC5A, ZNF778, WRNIP1, SOX21, COMTD1, ZDHHC22, SLC29A4, SMURF2, EMP3, STX1A, RTL1, NKD2, GLT8D2, WEE1, ATXN2, CXCL12, ARC, CCDC182, IBA57, SPRED2, CCNI2, ZIC2, CD300A, RAMP1, TOMM20, HPDL, MKNK2, CCR6, WNT11, CUX1, SOX9, ZNF556, B3GNT3, USP4, ERG, SLC41A3, SLC17A6, FAAH, CNTN2, LRRK1, KLHDC7A, METRN, JAKMIP3, CCNP, SMO, CIT, EHBP1L1, MTHFR, RBM48, POLR3D, KY, GLIS2, SKIDA1, MSGN1, BRD7, RETREG1, CFAP251, ACTA1, CACNA1I, MMP23B, ZNF296, EPHX1, ADGRL1, ADGRB2, TNS1, FGF12, RPS6KA2, ENGASE, PRPF18, FABP5, RPLP1, RNF19A, ENPP2, GRK7, ODC1, DGKA, NTM, CAMK2N1, ESRRG, EGLN2, PSTPIP1, TMEM218, GAD2, KMT2C, ZNF704, CDKN1C, HEYL, ACRBP, CTU1, TMBIM1, PIK3CD, MITF, CLXN, MSX1, TSN, RHOU, GRIK4, CDH22, PCDHGA5, MYL9, IL16, NPHP4, STEAP4, DNAJB2, NR2F1, HECW1, AACS, NTPCR, SORCS2, SSX2IP, UBAC2, TBCC, LY6E, LTBP4, SLC16A5, HUNK, RPSA, GPAT4, TEX35, KLF14, RASIP1, SH3BP5, RAB3D, PCDHB6, MRPL39, PPP1R16B, RLF, NECAP2, HRH1, FEM1A, MYO18A, FGFR1, NECAB3, ACKR1, G0S2, KLF3, SNX29, RILP, NICOL1, HADHA, SOX11, EPAS1, LMO1, CBLN3, SEMA6A, SP5, GFAP, MARVELD2, NFKBIZ, AIFM3, SLC25A18, ALOX5AP, PIP4K2A, ZAR1, EFCAB10, LMO7, RUSC2, PIP5KL1, AGAP2, PLEC, GPR45, MRGBP, SLC66A2, SBNO2, RPP25, CD14, PRDM2, RRN3, TTBK1, TNFRSF25, KLHL6, CBLN1, PIEZO1, DEGS2, KATNIP, ANGPTL2, PDLIM3, PCDHA7, BOK, H2BC13, ADCY7, DUSP2, RSPH9, HSD3B7, PPP1R3C, HHIPL1, DOK6, CHD7, SHKBP1, SMARCD2, MYCN, GPR3, MT1H, COBL, SHROOM1, TMEM51, BARX1, CLIC6, TADA1, OR10H3, INSM1, ATAD2B, TNS3, ZNF236, DUSP7, GPIHBP1, FRMPD2, RPS3, SPECC1, TPPP3, MTERF4, ARHGAP27, ALOX12, EOGT, ZNF467, A3GALT2, PCMTD1, SIGLECL1, GPR146, WT1, BMP7, HEY1, NTSR2, WIPF1, PCDHA8, SDCCAG8, ERCC6L2, LRTM2, ACTR3C, PCDHB15, ARID1B, SARDH, PCSK2, IRF4, GDF6, KLF10, TRAK1, NTNG2, GADD45G, RFX4, GGT5, KCTD15, VASN, GPR37, TCIRG1, ATG101, RNASE1, RNASEH2B, SPMIP9, ERGIC1, MTG1, CD93, PLK1, OTULIN, COL21A1, ZKSCAN8, ZFYVE28, FAM174B, SH2D3C, CAMK1D, MYOF, POLL, MAP3K5, SPART, PDGFB, CYFIP1, SEMA6C, SHISA2, EGLN3, MYT1L, CBFA2T3, KCNH3, CMYA5, TOLLIP, PRKAR1B, ADAMTS1, ZNF573, VWCE, GP5, CLSTN1, SMIM23, FANK1, ZIC4, GSX2, PDE4B, BID, APP, TBC1D3F, ADAMTS13, NOSTRIN, PCDHGA11, NEURL1, RAB11FIP4, SMIM1, WFDC2, SEC31B, POMC, NRXN3, SPTLC2, FRMD8, SFT2D1, TBC1D2B, WFDC1, SPON2, MYRF, CYTH4, KALRN, NUDT16L1, PFKFB3, SORBS2, SLC22A11, DIO3, GPR153, KCNN4, PCDHA11, PPIF, TCP11, GAL3ST2, IFI6, SMAD5, SYNE1, ACADS, BLOC1S4, RBPMS, SEC16A, BAIAP2, KLF6, GPC1, GJA10, RWDD3, ANO8, NKX6-3, CACNG8, PLPP6, GPX4, NAALAD2, NDUFB7, TRIB1, GOLGA8M, TMEM204, RSPH6A, NRXN1, KHDC1, GRID1, ABHD12B, EGR3, ITGB7, MT1M, VWA3A, SPTBN4, EBAG9, RNF135, SERPINA5, GALNT2, POU4F3, HNRNPF, MTX2, KATNAL1, SYNJ2, TCEA3, ALOX15B, LANCL2, CCDC167, METTL24, RASAL1, ASB1, DBX1, KIF1B, RAX2, AGPAT4, ZMIZ1, ADAP1, SARM1, MCF2L, ALG3, LAG3, TMEM140, OTOF, PLCH1, SOD2, LARP1, GPI, TNFRSF1B, ASIC4, GALNT15, ONECUT2, LGI1, ZSCAN25, EPS8L2, PGBD5, ROPN1L, OLFML3, TEAD1, SHROOM3, VWF, TMEM134, CLEC18A, CALM2, GOLGA8A, ARK2C, NEURL1B, SNX20, ARHGDIB, CDH17, RRP8, ZNF536, KCNG2, PHPT1, ST3GAL4, NPS, NUAK1, SP3, KIF2C, TNRC6C, TSPAN17, OR4X1, LINGO3, MGAT5B, RBP1, ZFYVE21, NRARP, HPN, QRFP, ARHGAP22, COL18A1, F10, RASGEF1C, CDIPT, HAND2, MCM3, CKMT2, CELF4, EFNA3, ZDHHC7, SRGN, LRRC8E, SP6, AURKC, DDX17, LTBP1, FOXD1, CAPN2, IL17D, NQO2, MEDAG, SLC7A5, NPY4R, LZTS3, WNT10A, APLP1, KCNK12, TNNC2, PXDN, GABRB3, LMF1, SHH, CLDN11, STK32C, NKX2-5, SLC52A3, ID2, CRIP1, SLIT2, LHFPL7, PLXNB2, NCOA5, HDAC1, TRPV2, NFIX, FXYD4, EVX1, BARX2, CA4, GYPC, DMRT3, RAP1GAP, TTF1, BRK1, GRAMD2A, ZBTB7B, LMNA, BRD4, LHX1, PCDHA13, VMO1, SLC25A20, KCNAB2, TDRP, CELF5, PRRT1, C19orf33, WIPI1, TFAP2E, RIC3, AOAH, TPRA1, EML1, TRPV4, PMFBP1, CYRIA, TMPRSS12, HPCAL4, GNA12, RGS12, DSCAM, TNR, SMIM20, PRDM16, REX1BD, ROBO4, CCL28, SMIM19, H1-7, TBCEL, MAFF, SERPINB1, PLA2G12B, OPCML, NRXN2, IRF2BP1, LEMD1, DUSP10, TUB, GDF1, RNPS1, PLCG2, XXYLT1, TH, OSBPL5, RIMBP2, PKNOX2, CDH3, NFKBIA, ZNF496, VGF, PXDC1, CROCC, PROX1, LPCAT1, DRGX, MYCL, LNX1, SOX10, CETP, CAPN15, MAP3K2, PIWIL2, MUC22, SPEG, NPSR1, CNTN1, ANK2, SPOCD1, INSRR, EIF4A2, ATF6B, PACSIN1, SPICE1, ESYT2, UPF1, TAC4, LHPP, CHCHD2, HSPB8, OBP2B, NLRP12, KIF1A, PHTF2, CLEC2L, ASCL1, SLC16A11, LRFN2, CYBA, FLOT1, ZBTB44, CHMP4C, ZIC5, ZFP36L2, LMAN1L, CYB561, PTCHD4, ZBTB8B, SCOC, SNAPC1, NBPF1, USP6NL, ECE1, NR1D1, RELL2, FOXC1, PDE6B, MT1A, PCDHGA7, SLC43A2, CYBRD1, ASXL2, TRIP4, HAPLN3, CATSPERZ, RNF182, PTMA, FAM53B, WDR45B, PKN1, RAI1, MGST2, SEMA5B, MARCKS, TRAF1, FBXO2, KLHL31, POU2AF1, DTX1, ETFBKMT, UCP2, POLG, KRTCAP3, CD46, DERL3, ECT2L, DNASE2, NCR2, TP53AIP1, FANCC, USP7, KIAA0513, MNT, PTCH1, RRAD, MEX3B, P2RX4, RAPGEF3, FAM168B, IGSF21, SLC22A15, FTH1, RGMA, MXD4, SYCP2L, RET, SLC45A1, INPP5J, AVP, RINL, PRRT3, PCDHGB4, HHEX, GOLGA6C, MAPK11, HK3, MST1R, POU3F1, DHRS12, POLA2, DLL3, TEX261, TNFRSF19, MARVELD1, ANKDD1A, HSD17B3, CLDN15, TSC2, ZFHX4, CMTM2, PTTG1, OCA2, RUNDC3A, PGLYRP1, FBP1, ADARB2, CRTC1, OSTM1, ZNF800, GSTM4, KCNMB3, CDCP1, PLD3, ASPNAT, B3GAT1, RRAGC, TRIM7, CORO1A, AQP2, SYT17, SNAP47, INHBB, OTUB1, PAX7, NTHL1, CRIP3, LYPD6B, VGLL4, LFNG, CNTFR, RGR, FOXL1, GPR68, PDCD1, FRMD4A, CACNA2D2, CPT1B, CRB2, C1QL4, S100P, NIN, PCTP, TCFL5, GFOD1, SRXN1, RAB27B, TRIM61, AHRR, GAL, PCDHGA3, CD34, RAB19, STMN3, PRELP, PCDHB12, C19orf25, IMPA2, XRCC3, GRID2IP, GNA11, NHERF2, BTBD17, FGR, DLC1, FGFRL1, SERPINB6, CAVIN3, TRAFD1, KIRREL1, GDNF, LCMT1, SLC14A1, EFCAB13, AGO2, PCDHB3, KLF11, NGB, RAPGEF4, BORCS8-MEF2B, ARHGEF7, GNMT, RNF144A, BANP, PDE4DIP, ITM2C, ZNF429, SOX1, GIPR, RP1L1, CALHM2, ZNF808, DACT2, ARPP21, RBM4, ANKK1, GP1BB, TAMALIN, MISP, PCDHA6, OGA, VWA5B1, RPS6KA4, GPR31, MPC1, CYP2R1, CPAP, NIBAN3, KCTD18, TMEM132C, CSPG4, PPARA, SLC6A13, ATP6V1F, ABAT, IRX2, PLEKHA8, SLC27A3, LTBP3, THAP4, SLC29A1, TSPAN1, SCUBE3, UBE2E1, EDEM3, ACR, PSAPL1, CERK, THBS2, LYL1, NADK, TMEM132B, RAC2, ADGRA1, GOLGA2, PLPP7, EGFL7, FBXO38, PRR15, SPTBN1, KCNAB3, GSX1, YY1, COL16A1, TMEM114, GPR17, ZBTB47, GMPPA, ABLIM1, VILL, STX2, GATA6, LMO3, LRRC17, AGR3, IRS2, PCDHB14, FMN1, MYOG, TPCN2, CLDN10, ADGRG5, PLA2G2C, CORO2B, ELFN1, TBC1D16, METAP2, CD59, RABAC1, TRIM11, F13A1, MAP1A, CLDN5, HOXA13, STAB1, PAXIP1, FOXP1, TNFRSF14, DYNLT4, STAB2, TMEM174, UBL4B, RAB12, TTYH3, ETS2, BCLAF1, POU5F1, DES, AFAP1, SLC8A2, KCNIP4, BIRC3, NBPF3, HEXIM1, PLPP2, TMEM18, ATP6V1H, GADD45B, SLC4A11, WWOX, CDH13, KCNIP3, IL17RE, C1QTNF1, CNGA3, EFNB2, H4C6, TTLL7, GPER1, MBP, UNC13D, DCTD, AXIN2, PAH, MAF, PTGER1, CACNA1B, RUNX1, NTMT1, ASL, PDGFA, CARD11, AMT, CLDN9, NPM2, UBE2I, GJC2, WFDC5, HAAO, ADCK1, HCFC1R1, TMEM151A, XAF1, CMKLR1, ZBTB10, SLTM, LPIN1, DPPA4, SFT2D3, AMPD3, LYN, CES1, ALX3, HTR2B, ZKSCAN4, COMP, CAPN8, EGFR, HNRNPA3, KAZALD1, PCDH1, VSIG10L, STRA6, HPCAL1, FGFR2, DEPP1, SNORC, DEFB1, F7, SIK1, FAM50B, PALD1, TIGAR, ZNF624, B3GNT7, NAXD, CAMTA1, TUBB6, SNED1, PANK4, SLC25A45, FIGN, PLXND1, MGMT, CLDN14, IRF8, EGR4, ELF5, MAG, TRPM6, CELSR3, TNFAIP2, ACTN1, KIAA2013, RTN4R, PDYN, ZFP42, FMOD, NXPH4, ENTREP2, NEUROD1, PLEKHG4B, ZNF490, PPP1R15A, HOMER3, SREBF1, MYH7B, SPRY4, GSTM5, CAPZB, CLYBL, TJAP1, NDUFA10, CAMK2A, APOL5, SH2B2, ADCY5, IQSEC1, GMPR, C1QTNF7, ANO7, HS6ST1, LPCAT2, HAO2, DYNC2I1, CDK5, TRANK1, PLBD1, IL12RB1, PTPRN2, CORO6, EIF2B2, GPR12, SLC2A1, TRAP1, HMOX2, CELF2, CEP164, WNT7B, SEC14L4, NEDD4L, SMAD6, TPT1, PLXNA4, WIPF3, GBP4, NKX2-8, NECAB2, SIMC1, PLA2G4D, LMTK1, SLC13A5, ASB2, CCRL2, CERS3, GLYATL3, DHRS3, AP2A2, EPHA10, APOBEC3F, RAB40C, RASGEF1A, TMEM130, MRPS23, TP53I11, PLXNA1, PSMA8, CHCHD10, CNMD, CD82, PHF11, PRSS55, SLC38A11, GNG7, CENPM, LIMK1, KATNB1, CLIC3, SEC61A1, ATP1A2, MEIS1, ZFP36L1, LTBR, KIRREL3, NODAL, CPN2, SSTR5, NRAP, CDH11, EVI5L, SMIM12, BOD1, GATD3, IRX1, KIRREL2, ACTL8, KCNMB1, TMEM235, ALKAL2, PYCARD, ADORA1, CFTR, CLDN4, KCNE4, TADA2B, SLC9A1, TRMT61A, SYTL3, PFKP, ZNF217, ATP2C2, HTT, DIP2C, SLC25A25, RBM33, CLEC11A, ZC3H12A, VAPA, FZD10, LMTK3, EEF1A2, CCL27, INPP5D, CCDC8, LHX2, GXYLT1, SNU13, ZAP70, TINAGL1, ATP1A3, KCNJ1, SH3RF3, WSB1, MLLT1, GNG8, LCP1, COL4A2, MOB2, FCHO1, TGFB1I1, KCTD14, PRDX1, RYBP, NFATC1, TRIM40, TMPRSS3, SULT2A1, MOCS1, ANKRD33, MRM1, TOR2A, EML6, MYH9, PASK, COL9A3, SDK1, CEP295NL, NNMT, NYAP2, RGS10, CADM1, PCDHA5, SH3BGRL3, POFUT2, CASKIN2, CXXC5, IDO2, UBE2F, SYT3, NELFA, RNF216, RIN2, TBX20, ATG9B, COL4A1, MAP1LC3B2, SLC12A6, ST6GALNAC2, ADCY9, GLI2, DUOXA2, KREMEN1, UNC13A, SHISA8, IER3, NFIA, PPIAL4A, VWDE, SMYD1, PCDHA3, GRAMD4, PCSK6, NPPB, STUB1, GABRP, RAB11A, ISL2, CSNK1G2, CNR1, CDH23, XRN2

Column: ncomms13666-s2.xlsx-variables_and_scores_int_model-Unnamed_3
Caption: Supplementary Data 1Complete list of variables used in the integrative modeling of DNA methylation for each cancer type
Genes (198): GLDC, RBBP4, JUN, DNMT1, RBM14, TET2, ATRX, SMARCC1, SMYD3, HDAC3, TFB2M, KAT6A, SETD1B, METTL1, ASH1L, IL4I1, BPTF, SIRT5, TET1, TYMS, INMT, SHMT1, PDPR, HDAC10, SET, SP1, MAP3K12, PRMT7, NSUN2, DNMT3B, DMGDH, KMT5B, DLD, SIRT1, STAT5B, TYW1, KMT5A, CREBBP, FPGS, HDAC11, SETD6, SETD5, PRMT6, CMTR2, RNMT, SETD2, PPIG, MAX, DOT1L, CDO1, HNMT, SARDH, CSAD, MYC, HDAC2, PPARGC1A, CTCF, GATM, ZBTB16, HUWE1, SHMT2, MTFMT, SUV39H2, TRMT2A, UHRF1, GSS, AHCYL1, HDAC1, ZBTB33, MTR, CTH, NPM2, METTL3, HDAC5, PIPOX, SETD3, PBRM1, DPH5, UBE2N, TPMT, HDAC4, STAT3, PSAT1, SRF, SUV39H1, AMT, AMD1, YBX1, EIF4E, PHB1, SETD4, KMT5C, CARM1, SIRT4, MTHFD1L, TAF6L, MECP2, ARID1A, RSF1, SMYD2, PPCS, NFKB2, PRDM2, BNIP3, DNMT3A, MTHFD1, MTRR, KMT2C, EZH1, SETD1A, AR, GCAT, KAT6B, GOT1, KDM2A, TFB1M, GGH, MBD2, MBD3, TYW3, ALAS1, CHDH, LCMT1, AS3MT, KMT2E, MBD1, PSPH, EHMT1, CBS, REST, SMARCC2, MTHFD2, EHMT2, HDAC8, COQ3, GPT2, PHGDH, MTHFR, MTHFS, GART, ACTL6A, KAT8, TRMT5, PCMT1, GNMT, MBD4, ICMT, NSD3, COMT, DHFR, NAGS, SETDB2, MPST, NASP, GAD1, SETMAR, HELLS, AHCY, ALDH1L1, GOT2, PRMT2, FOXM1, SLC11A1, TRMT2B, LIAS, SMYD5, NNMT, ZBTB4, HMGA1, ATIC, KMT2A, BHMT2, TET3, NSD1, LRTOMT, NFKB1, TRIM28, SETD7, HDAC6, TRMT1, STAT5A, ANPEP, SMYD4, TRMT61B, RPS6KA5, SMARCD1, PEMT, ALDH1L2, GPT, EZH2, SUPT4H1, MAT2B, SIRT2, SETBP1, SDS, GAMT, MAT2A, CP

Column: ncomms13666-s2.xlsx-variables_and_scores_int_model-Unnamed_9
Caption: Supplementary Data 1Complete list of variables used in the integrative modeling of DNA methylation for each cancer type
Genes (200): BPTF, SMAD1, GLI2, PSAT1, EHMT1, DOT1L, PRMT6, COMT, GPT, RBBP4, PBRM1, HDAC4, MBD1, PIPOX, GPT2, AHCY, LIAS, TFB2M, PPCS, GOT2, RUNX2, EZH1, ACTL6A, PHB1, TAF6L, RBPJ, TRMT2B, SET, GATM, TET2, ICMT, MTR, DNMT3A, SMYD5, SETD1A, SMAD7, PRMT2, MAT2A, CBS, DNMT1, ATIC, HMGA1, SHMT1, GLI1, NASP, PRDM2, SETBP1, ZBTB33, NFKB1, PPIG, SMAD4, HDAC6, HDAC2, METTL1, DPH5, DHFR, TET1, GAMT, MTFMT, SMARCC1, COQ3, KMT2E, AHCYL1, GOT1, HUWE1, SDS, JUN, FPGS, KMT5C, HDAC1, SUV39H1, NAGS, MTHFD1, SMYD4, RPS6KA5, CHDH, SLC11A1, ALDH1L2, MBD4, RSF1, MAP3K12, TYW1, SIRT5, RNMT, TRMT5, SIRT2, METTL3, CTH, CSAD, MTHFD2, TRMT2A, HDAC5, SETD7, CREBBP, ARID1A, NPM2, NSD1, NNMT, HNMT, KAT6B, SETD1B, AMT, NSD3, SMARCC2, ANPEP, ASH1L, IL4I1, TFB1M, GART, CARM1, DNMT3B, INMT, PCMT1, SMAD3, MAML2, REST, SATB2, KDM2A, SMARCD1, EZH2, UHRF1, SETD3, GAD1, MPST, KMT5B, GSS, ZBTB4, MBD2, HDAC10, TET3, SETD2, SMYD3, SMAD6, GGH, EHMT2, MAML1, HDAC11, TRMT1, SETD5, MAT2B, PHGDH, MTHFS, AMD1, LCMT1, HDAC8, TRMT61B, BNIP3, DLD, PEMT, SETD4, MTRR, KMT5A, SETDB2, HNF4A, MTHFD1L, CTCF, SHMT2, CMTR2, MAX, MYC, SMAD2, NFKB2, SMYD2, AS3MT, MAT1A, PRMT7, SETMAR, SIRT1, TPMT, MTHFR, RBM14, PPARGC1A, MBD3, MECP2, STAT3, PSPH, KAT6A, KMT2C, SARDH, CTNNB1, HDAC3, SUV39H2, SETD6, UBE2N, TRIM28, ALDH1L1, ATRX, GCAT, SUPT4H1, NSUN2, SATB1, KMT2A, TYW3, GLI3, PDPR, LRTOMT, ALAS1, TYMS, HELLS, KAT8

Column: ncomms13666-s2.xlsx-variables_and_scores_int_model-Unnamed_15
Caption: Supplementary Data 1Complete list of variables used in the integrative modeling of DNA methylation for each cancer type
Genes (190): HDAC1, SUPT4H1, GART, SETBP1, ARID1A, GNMT, MTHFD1, SETD3, KMT5A, MTHFS, NSD1, SMARCD1, RBM14, SETD2, TFB1M, LCMT1, ICMT, PEMT, TET1, SMARCC1, AMT, CSAD, KMT2A, TAF6L, MBD2, PRDM2, STAT3, MYC, HDAC4, KAT8, FPGS, PRMT2, TYMS, MTRR, PRMT6, MTHFD1L, ATIC, INMT, NASP, HDAC8, TET2, SMARCC2, MAT2B, PCMT1, SMYD3, MAP3K12, HDAC10, CTH, COQ3, REST, PDPR, PIPOX, TET3, FOXM1, SETD1B, BNIP3, NSD3, PSPH, CDO1, UHRF1, ACTL6A, KAT6B, EZH2, PHGDH, HDAC2, GPT, SETMAR, SHMT2, ASH1L, SETDB2, TRMT2B, SDS, CP, GOT1, RNMT, HDAC6, DHFR, SIRT4, PBRM1, MPST, TGFB1, FOXA1, PPIG, SUV39H1, ESR1, AHCYL1, MBD4, TYW1, KMT2C, SUV39H2, MTFMT, ALDH1L2, MAT2A, SIRT5, CMTR2, JUN, AHCY, MTHFR, METTL1, DMGDH, GGH, LIAS, KMT2E, HUWE1, ZBTB33, SIRT1, MTR, ATRX, GSS, HDAC5, TRMT1, HMGA1, MECP2, MTHFD2, CTCF, LRTOMT, HDAC11, TRMT5, DNMT3B, PHB1, RPS6KA5, SMYD5, MBD3, CREBBP, KAT6A, NAGS, TFB2M, EHMT2, GOT2, GAMT, PRMT7, EZH1, TPMT, SETD5, SETD7, PGR, HNMT, SLC11A1, BPTF, MBD1, SARDH, RBBP4, SIRT2, METTL3, GATA3, TRMT2A, SETD6, DOT1L, ANPEP, COMT, KDM2A, ZBTB4, CARM1, MAX, BHMT2, HELLS, KMT5B, GATM, TRMT61B, KMT5C, SHMT1, CHDH, SETD4, EHMT1, HDAC3, TRIM28, UBE2N, NSUN2, DNMT1, AMD1, DPH5, TYW3, DNMT3A, IL4I1, PPARGC1A, GPT2, NNMT, PPCS, SET, RSF1, TFAP2C, SETD1A, AS3MT, CBS, DLD, PSAT1, SMYD4, ALAS1, SMYD2, GCAT

Column: ncomms13666-s2.xlsx-variables_and_scores_int_model-Unnamed_21
Caption: Supplementary Data 1Complete list of variables used in the integrative modeling of DNA methylation for each cancer type
Genes (194): GOT2, ALAS1, MECP2, PRMT2, ICMT, HDAC6, CMTR2, LRTOMT, NSD1, GART, HDAC1, SMYD4, PBRM1, FTCD, TFB1M, NNMT, SIRT5, SUV39H2, AMD1, DPH5, UHRF1, UBE2N, HDAC10, ALDH1L2, ZBTB16, MTFMT, KMT5C, TRMT2B, CTCF, AGXT2, PPCS, MAT2A, PRMT6, TRMT1, KMT2C, GATM, DNMT3B, BNIP3, BHMT, SETD6, ARID1A, MTRR, PCMT1, PHB1, SDS, ZBTB33, ALDH1L1, MTR, GPT, SARDH, MAX, CSAD, GAMT, DHFR, RNMT, MBD2, KMT2E, HELLS, TRMT5, COMT, HDAC8, MTHFD1L, EPAS1, TPMT, PEMT, SMARCD1, NSD3, SUPT4H1, KMT5B, NAGS, NASP, SUV39H1, MTHFS, SPOP, DNMT3A, REST, DOT1L, LCMT1, KMT5A, GCAT, HNMT, RPS6KA5, SIRT2, HDAC4, AHCY, TFE3, MYC, DLD, IL4I1, DMGDH, SETBP1, HDAC5, SMARCC1, TFB2M, EZH1, AMACR, CREBBP, PPARGC1A, KDM2A, MBD4, RBM14, TET1, HMGA1, PRDM2, RUNX1, RSF1, SIRT1, MAT2B, PPARA, MTHFD2, SETDB2, SMYD2, HDAC2, TRMT61B, DNMT1, SMARCC2, TYMS, ATRX, PSPH, COQ3, TYW3, TYW1, SETMAR, ATIC, HUWE1, EHMT1, BPTF, TAF6L, CARM1, SMYD3, BHMT2, TRMT2A, SHMT2, SETD1B, ZBTB4, AS3MT, KAT6B, SLC11A1, EZH2, CTH, MAP3K12, MTHFR, PHGDH, TET3, HDAC11, EHMT2, PRMT7, GSS, MTHFD1, MPST, MBD3, GPT2, TET2, RBBP4, AMT, SETD3, SETD2, SETD1A, GOT1, MBD1, PPIG, CBS, SIRT4, AHCYL1, SETD5, FPGS, PSAT1, NSUN2, KMT2A, KAT6A, TRIM28, PIPOX, PDPR, INMT, CP, GGH, GLDC, ANPEP, KAT8, ACTL6A, RENBP, VHL, LIAS, SETD4, HIF1A, SHMT1, SETD7, ASH1L, SMYD5, METTL3, CHDH, SET, METTL1, HDAC3

Column: ncomms13666-s2.xlsx-variables_and_scores_int_model-Unnamed_27
Caption: Supplementary Data 1Complete list of variables used in the integrative modeling of DNA methylation for each cancer type
Genes (187): CTCF, SETD4, METTL1, PRMT2, RBM14, GCAT, SETMAR, PPIG, TRMT5, SUV39H2, MTFMT, HMGA1, ARID1A, PPCS, LCMT1, SARDH, PEMT, GOT2, NNMT, SDS, MTHFD1L, ALDH1L2, HNMT, SMARCC1, PHB1, HDAC1, SETD6, TET3, TRMT61B, SIRT4, CP, HDAC8, SETD7, TPMT, GGH, TRMT2B, SIRT5, PSAT1, NSD1, DLD, ESR1, AHCY, NSD3, TRMT1, PDPR, GOT1, HSP90AA1, BPTF, MAP3K12, PBRM1, NASP, KDM2A, TET2, CSAD, SHMT2, TRIM28, SETD2, NSUN2, GLDC, PRMT7, ICMT, DPH5, SP1, DNMT3A, TFB2M, TET1, HDAC4, GSS, MTRR, SIRT1, KMT5C, GAD1, SMARCC2, BNIP3, KMT5B, MECP2, AHCYL1, SMYD3, EZH1, COMT, RSF1, DNMT3B, MPST, ANPEP, MTHFR, HDAC6, SETD1B, FPGS, MTHFD2, UHRF1, HELLS, EHMT1, ATIC, RNMT, SMARCD1, GPT2, GART, COQ3, DNMT1, GATM, NAGS, TYMS, SMYD5, MAT2B, SET, PHGDH, MYC, SIRT2, KMT2C, REST, CHDH, METTL3, HDAC5, KMT5A, RPS6KA5, RBBP4, MTR, ACTL6A, ATRX, UBE2N, SETD1A, SUPT4H1, ALDH1L1, SETDB2, GPT, FOXA1, CMTR2, ZBTB33, EHMT2, SETD5, NFKB2, HDAC11, AMACR, MAT2A, AS3MT, MAX, AMT, HDAC10, DOT1L, SHMT1, TYW1, AMD1, SMYD4, PRDM2, TYW3, ZBTB4, SLC11A1, KMT2E, PSPH, CREBBP, INMT, KAT6B, MBD2, ASH1L, LRTOMT, RENBP, HUWE1, TFB1M, ALAS1, PRMT6, CTH, MBD1, MBD4, KMT2A, IL4I1, MTHFD1, SETBP1, LIAS, EZH2, DHFR, TAF6L, SMYD2, HDAC2, PCMT1, MTHFS, TRMT2A, CBS, SUV39H1, KAT6A, HDAC3, CARM1, NFE2L2, SETD3, KLF4, GAMT, KAT8, MBD3

Column: ncomms13666-s2.xlsx-variables_and_scores_int_model-Unnamed_33
Caption: Supplementary Data 1Complete list of variables used in the integrative modeling of DNA methylation for each cancer type
Genes (201): EPAS1, SETD3, GNMT, ARID1A, SETMAR, SETD1B, AGXT2, MTHFD1L, MAX, PSAT1, ALAS1, SHMT1, NR1H4, HDAC6, TRMT5, KMT5B, LCMT1, METTL1, PSPH, ZBTB33, SETD4, MTHFR, SMYD3, HDAC8, SMYD2, SIRT5, KAT6A, SMYD5, CP, HSF1, SIRT4, HDAC1, SMYD4, EHMT1, BHMT2, COQ3, ANPEP, SETD5, RNMT, HDAC5, RPS6KA5, SMARCC1, FOXA2, EZH2, RBM14, PRMT7, ESR1, MAT2B, REST, AHCY, ACTL6A, METTL3, PIPOX, AS3MT, MBD3, ATRX, AMT, PPARGC1A, GCAT, SARDH, TYW3, MECP2, GOT1, TRMT2B, DOT1L, ASH1L, PPCS, GOT2, CREB3L3, SHMT2, MAT1A, COMT, SUPT4H1, SIRT1, GPT2, PHGDH, MTRR, NAGS, HDAC2, AGXT, AMD1, DPH5, SLC11A1, PRMT6, GATM, GGH, MBD2, TFB1M, MTFMT, KMT2E, MTHFD2, MAT2A, GLDC, BPTF, MTHFD1, NSD1, GPT, DMGDH, GAMT, CARM1, EHMT2, KAT6B, SMARCC2, ZBTB16, SETD2, KMT5C, CHDH, TPMT, AHCYL1, HUWE1, BNIP3, TRMT2A, HDAC10, PHB1, MYC, DNMT3A, PCMT1, KMT2C, SET, CREBBP, PBRM1, RENBP, NNMT, SIRT2, ICMT, HDAC11, TYW1, PRMT2, SUV39H2, CDO1, SETD7, SETDB2, MBD4, CTH, ALDH1L1, NSUN2, PRDM2, BHMT, HDAC4, HELLS, TRMT1, UHRF1, FOXA1, TAF6L, LRTOMT, AMACR, MTHFS, TYMS, TET1, PDPR, RBBP4, KDM2A, TRMT61B, SUV39H1, KMT2A, AR, HMGA1, ATIC, KMT5A, DNMT1, SETD6, CTCF, PEMT, HNMT, MBD1, SETBP1, PPIG, TET3, CMTR2, LIAS, IL4I1, NPM2, UBE2N, DHFR, TET2, RSF1, FPGS, DNMT3B, SMARCD1, NASP, INMT, FTCD, CBS, EZH1, TFB2M, NSD3, CSAD, HDAC3, KAT8, FOXO3, MAP3K12, DLD, MTR, ZBTB4, SETD1A, GSS, TRIM28, GART, ALDH1L2, MPST, SDS

Column: ncomms13666-s2.xlsx-variables_and_scores_int_model-Unnamed_39
Caption: Supplementary Data 1Complete list of variables used in the integrative modeling of DNA methylation for each cancer type
Genes (194): AHCY, CP, SARDH, MTFMT, TTF1, SMYD4, MBD2, HDAC1, PCMT1, TRMT5, EHMT2, TRIM28, SNAI2, DNMT3A, GPT, ASH1L, MAP3K12, SETMAR, MBD1, SETBP1, SETD3, SMYD2, HDAC8, REST, DNMT3B, KMT5A, GSS, CBS, PPIG, SIRT4, SET, ALAS1, NFKB2, SLC11A1, PSAT1, CARM1, ANPEP, CDO1, AMT, NASP, EZH1, PIPOX, PRDM2, LRTOMT, CREBBP, SMARCC2, MTRR, ATRX, HDAC10, INMT, SIRT1, DHFR, CTH, GAMT, MYC, KAT6B, COMT, TYMS, HDAC11, ALDH1L2, MTHFS, SIRT2, TRMT1, SUV39H1, UBE2N, KMT5C, TYW1, SETDB2, HOPX, HMGA1, SETD5, NSD1, PEMT, PHB1, GOT2, MPST, GOT1, FPGS, METTL3, SHMT1, AHCYL1, BPTF, HDAC2, MBD4, GATM, BNIP3, AMACR, GLDC, PPCS, MTR, SETD2, HUWE1, ZBTB33, GATA6, PSPH, RENBP, ACTL6A, NPM2, TET1, BHMT2, GGH, PRMT6, SETD1B, TFB1M, KMT5B, SMYD5, MBD3, SMARCC1, SHMT2, DNMT1, MAT2B, HNMT, DOT1L, PHGDH, SMYD3, MTHFD1L, UHRF1, SETD7, NSUN2, ARID1A, ZEB1, NSD3, ATIC, TET2, NNMT, RBM14, SETD1A, SMARCD1, DPH5, LIAS, SETD4, TAF6L, RBBP4, AMD1, METTL1, TYW3, CMTR2, HDAC4, PRMT7, KMT2E, MAT2A, RSF1, CHDH, TET3, TRMT61B, EHMT1, MAX, NAGS, EZH2, TCF7, SUV39H2, HDAC3, CSAD, ICMT, IL4I1, LCMT1, HELLS, TFB2M, KAT6A, RNMT, SDS, MECP2, PDPR, KDM2A, KMT2C, CTCF, GCAT, ZBTB4, SNAI1, GAD1, MTHFR, AS3MT, KAT8, GPT2, PRMT2, SUPT4H1, TPMT, KMT2A, HDAC6, ZBTB16, MTHFD2, PPARGC1A, TRMT2A, SIRT5, COQ3, DLD, GART, HDAC5, SETD6, PBRM1, TRMT2B, SOX2, MTHFD1, RPS6KA5

Column: ncomms13666-s2.xlsx-variables_and_scores_int_model-Unnamed_45
Caption: Supplementary Data 1Complete list of variables used in the integrative modeling of DNA methylation for each cancer type
Genes (195): MAT2A, CMTR2, ALDH1L1, TP53, SARDH, ZBTB16, SET, PSAT1, HDAC5, SMYD2, GSS, GPT2, PPARGC1A, ZBTB4, HUWE1, ANPEP, MYC, PRMT2, ARID1A, MBD2, DPH5, CHDH, TFB2M, HDAC1, CSAD, DNMT3B, KMT2A, PRMT6, NPM2, SHMT1, SIRT1, AHCYL1, TRMT2A, MTHFR, LIAS, HDAC3, HELLS, SETD5, MTHFS, SIRT2, SETBP1, TAF6L, LMO2, SMARCC1, MAP3K12, KMT5A, TRMT2B, MTHFD1L, PBRM1, PCMT1, MPST, GAMT, GAD1, MTHFD2, MBD1, CARM1, CDO1, PHB1, TET2, ASH1L, PRMT8, ICMT, PDPR, NASP, SETD2, KAT6A, NSUN2, SETD3, NSD3, PIPOX, SOX10, KAT6B, CREBBP, IL4I1, SHMT2, SMYD4, LCMT1, TRMT61B, KMT2C, REST, KLF2, SIRT4, GART, DMGDH, UHRF1, RBM14, GLDC, DNMT3A, CTCF, NNMT, COMT, METTL1, CREB1, PSPH, SETDB2, KMT2E, DOT1L, TFB1M, SLC11A1, TET3, RBBP4, UBE2N, DLD, MECP2, NFIX, SETD7, EZH2, LRTOMT, SDS, SETD4, CP, AS3MT, KDM2A, HDAC4, TRMT5, TYW3, MAX, SMARCD1, NAGS, MTRR, TYMS, GCAT, SUPT4H1, HMGA1, SMYD3, TYW1, HDAC8, SETD1B, PEMT, ALDH1L2, BPTF, GGH, CBS, GOT2, MAT2B, KAT8, AMT, ACTL6A, EHMT2, SETD6, KMT5C, ATRX, DNMT1, MBD3, FPGS, KMT5B, MTFMT, HDAC10, TRIM28, GPT, PRDM2, SUV39H1, SIRT5, RNMT, NSD1, HDAC2, COQ3, MTR, TRMT1, PPIG, ALAS1, AHCY, PRMT7, HDAC11, ZBTB33, METTL3, RSF1, BNIP3, EHMT1, MTHFD1, SMYD5, HNMT, AMACR, RENBP, TPMT, DHFR, EZH1, SETD1A, TPT1, TET1, GAD2, HDAC6, BHMT2, AMD1, SETMAR, SUV39H2, SMARCC2, PHGDH, CTH, GATM, RPS6KA5, PPCS, GOT1, MBD4, ATIC
